Source: Rummagene, which extracts columns of genes from supplementary tables. Genes are given as human symbols even where the study used another organism, and not in the table's order.

Genes (6): BAG6, C6orf47, CLIC1, GPANK1, MSH5, PRB3
Column: 41598_2024_Article_82564.nxml-Table_2-Group; 41598_2024_Article_82564.nxml-Table_6-Group

Paper: PMC11698960
